Paper: PMC10172348
Source: Rummagene, which extracts columns of genes from supplementary tables. Genes are given as human symbols even where the study used another organism, and not in the table's order.

Column: 41598_2023_Article_34524.nxml--Name
Caption: centrality measures including betweenness, closeness, degree, eigenvector, LAC, and network. The scores of the **3**  Every node in regulatory networksACEMMP2KDRPPARGHMGCRESR1VDRMMP3PPARALCN2AKT1F2MMP9DPP4NOS3ALBMIFIL2FABP4IGF1RGSK3BNOS2STAT1PARP1PTPN1ARAKT2MAPK8FGFR1SOD2CCL5SHBGNR1H2
Genes (33): ACE AKT1 AKT2 ALB AR CCL5 DPP4 ESR1 F2 FABP4 FGFR1 GSK3B HMGCR IGF1R IL2 KDR LCN2 MAPK8 MIF MMP2 MMP3 MMP9 NOS2 NOS3 NR1H2 PARP1 PPARA PPARG PTPN1 SHBG SOD2 STAT1 VDR
